Paper: PMC10925123
Source: Rummagene, which extracts columns of genes from supplementary tables. Genes are given as human symbols even where the study used another organism, and not in the table's order.

Column: NIHPP2024.02.24.581875v1-supplement-2.pdf-2-Transcription_Factor
Genes (55): AHR AR ARID3A ARNT ATF2 ATF3 BATF BCL11A BHLHE40 BMI1 CEBPB CREM CTCF E2F1 EBF1 EED ESR1 ETS1 ETV4 ETV6 FOXA1 FOXM1 FOXP3 GATA1 IKZF1 IKZF2 IRF3 JUNB MEF2A MEF2B MEF2C MTA2 MXI1 NBN NFATC3 NFIC POLR2A RAD51 RELA RELB RUNX3 SKIL SMAD1 STAT1 TAF1 TBX21 TCF12 TCF3 TCF7 YY1 ZBED1 ZNF143 ZNF384 ZNF592 ZNF687

Column: NIHPP2024.02.24.581875v1-supplement-2.pdf-3-GATA2
Genes (28): GCFC2 HNF1A HOXD10 HOXD9 IRF2 JUN JUND LEF1 MYB NF1 NFKB1 NR3C1 PAX5 PGR POU2F2 PPARA RARA RARB RXRA SRY STAT4 TCF4 TFAP2A THRB TP53 USF2 VDR XBP1
